Paper: PMC3312985
Gene lists read by software from the paper's tables and supplementary files (Rummagene). Names were converted to human gene symbols, whatever the organism studied; row order is not kept.

Column: v1.xml-Table_3-Gene
Genes (29): AKAP9 PLXDC2 C6orf15 KRABD4 ZSCAN12 COBL CCHCR1 CFB MAGI3 CEP57 ATF7 ATP5MC2 TSBP1 SHROOM2 CYP51A1 C2 SKIC2 TNXB CNTN5 SLC44A4 ATF6B CTNND2 MTMR2 VPS13C EHMT2 DISP3 SLC16A2 ZKSCAN3 SLC9A7
